Gene lists read by software from the paper's tables and supplementary files (Rummagene). Names were converted to human gene symbols, whatever the organism studied; row order is not kept.

Genes (905): ABCE1, ABL1, ABL2, ABR, ABTB2, ACHE, ACTN1, ACVR1B, ACVR2A, ADAMTS19, ADAMTS2, ADCY1, ADCY2, ADCY5, ADGRB1, ADGRB3, ADNP, ADRM1, AFG2B, AGO1, AGO2, AGO3, AGPAT3, AHCTF1, AHDC1, AKAP13, ALYREF, ANK2, ANK3, ANKFY1, ANKHD1, ANKRD11, ANKRD17, AP1B1, AP1G1, AP1M1, AP2M1, AP2S1, AP3B2, APBB1, ARHGAP21, ARHGAP26, ARHGAP29, ARHGAP30, ARHGAP32, ARHGAP44, ARHGEF12, ARHGEF17, ARID1B, ARID2, ARID4B, ARIH1, ARX, ASH1L, ASXL2, ASXL3, ATAD2B, ATG9A, ATN1, ATP1A1, ATP1A3, ATP1B1, ATP2A2, ATP2B2, ATP4A, ATP6V0A1, ATP8A1, ATP9A, ATRX, ATXN7L3, AUTS2, BACE1, BAZ1A, BAZ2B, BBX, BCL11B, BIRC6, BMP7, BPTF, BRAF, BRD1, BRD10, BRD8, BRPF1, BRSK2, BTAF1, BZW1, C1QL2, C3, C9orf50, CABLES1, CACNA1A, CACNA1C, CACNA1D, CACNA1E, CACNA1G, CACNA1I, CACNA2D1, CACNA2D3, CACNG3, CAD, CAMK2A, CAMK2B, CAMKV, CAMSAP1, CAMTA1, CAMTA2, CAPRIN1, CAPRIN2, CAPZB, CASC3, CASKIN1, CASZ1, CBX4, CBX5, CCNL1, CCT4, CCT5, CDC42BPB, CDC5L, CDK13, CDK5R1, CDK7, CDKN1C, CDKN2AIP, CELF2, CELF3, CELF4, CELSR1, CENPE, CENPV, CEPT1, CHAMP1, CHD1, CHD2, CHD3, CHD4, CHD5, CHD8, CHERP, CHRM4, CHST1, CHST2, CIC, CIT, CKAP4, CLASP2, CLIC6, CLK3, CLPTM1, CLTC, CNOT1, CNOT3, CNTNAP1, COL11A1, COL12A1, COP1, COPB2, CPE, CPEB2, CPEB3, CPEB4, CPSF6, CPSF7, CREBBP, CREBRF, CRKL, CSDE1, CSK, CSMD1, CSNK1D, CSNK1E, CSNK1G2, CSNK1G3, CSNK2A1, CSTF1, CSTF3, CTBP1, CTCF, CTDSP1, CTDSPL2, CTNNB1, CTNND1, CTR9, CTXN1, CUL3, CUL5, CUL9, CUX1, CUX2, CYFIP2, CYP46A1, DAAM1, DBNL, DCAF10, DCAF5, DDAH1, DDAH2, DDB1, DDX3X, DENND1A, DENND1C, DHH, DHX15, DHX30, DHX37, DHX8, DHX9, DICER1, DIP2A, DIP2C, DLG2, DLG4, DLGAP4, DLL1, DMXL2, DNM1, DNM2, DNMT1, DOCK1, DOCK2, DOCK4, DOT1L, DPF2, DPYSL2, DPYSL3, DRD2, DSCAM, DSCAML1, DST, DTX3, DUS1L, DUT, DYNC1H1, DYRK1A, DYRK1B, EBF2, EBF3, ECE1, EED, EEF1A2, EEF1G, EFTUD2, EGFR, EGLN1, EHMT1, EIF2AK4, EIF3B, EIF3D, EIF3G, EIF3H, EIF4A1, EIF4E, ELAVL2, ELAVL3, ELL2, EP300, EPB41L2, EPHA10, EPOR, EPS15L1, ESCO1, ESYT2, EVI5L, EXT1, EYA2, EYA3, FADS3, FAM110D, FAM135A, FAT4, FBRS, FBXO11, FBXO38, FBXO42, FBXW7, FEZF2, FGF10, FGFR1, FN1, FNBP4, FOXK2, FOXO1, FOXO3, FOXP1, FRMD4A, FRY, FRYL, FURIN, FUT4, FZR1, GABBR1, GABBR2, GABRA1, GABRA2, GABRB1, GATA5, GCK, GDI1, GGNBP2, GGT7, GIGYF2, GJD2, GLI2, GNAI1, GNB2, GPATCH8, GPR4, GPRIN1, GRIA1, GRIA2, GRID1, GRIK2, GRIK3, GRIN1, GRIN2B, GRK2, GSK3A, GSPT1, GTF2I, H2AC8, H3-3A, HAPLN2, HAPSTR1, HBQ1, HCN2, HDAC4, HDAC7, HEATR1, HECA, HECTD1, HECTD2, HECTD4, HECW2, HERC1, HERC2, HERC5, HGS, HIC2, HIF1A, HIVEP2, HIVEP3, HNF1A, HNF4A, HNRNPD, HNRNPL, HNRNPUL2, HOMER1, HOXA11, HOXB8, HP1BP3, HPCA, HRH2, IFFO2, IGF2R, ILDR2, ILF2, ILF3, ING1, INHBA, INSIG2, INTS2, INTS6, IRF2BPL, IRX5, ISL1, ITCH, ITGB1, ITGB4, ITPKA, ITSN1, JAK1, JAKMIP1, JAKMIP2, JARID2, JMJD1C, KAT2A, KAT2B, KAT6A, KATNB1, KBTBD2, KCNA2, KCNAB2, KCNB1, KCNC1, KCNF1, KCNH1, KCNH7, KCNJ2, KCNJ4, KCNJ6, KCNMA1, KCNN2, KCNQ2, KCNQ3, KCNQ5, KCTD3, KDM1A, KDM2A, KDM2B, KDM3B, KDM4B, KDM6A, KDM6B, KHSRP, KIAA0232, KIDINS220, KIF1A, KIF1B, KIF5C, KIR2DL4, KLF16, KLF5, KLF6, KLHDC10, KLHDC3, KLHL3, KMT2A, KMT2B, KMT2C, KMT2E, KMT5B, KREMEN2, KSR2, L1CAM, L3MBTL2, LAMA5, LHFPL3, LIMCH1, LINGO1, LONP1, LPGAT1, LRFN3, LRP1, LRP1B, LRP2, LRP6, LRRC7, LRRTM3, LTN1, LYST, LZTS3, MAB21L1, MAML2, MAP1B, MAP2, MAP2K6, MAP2K7, MAP3K10, MAP3K4, MAP7D1, MAPK1, MAPK8, MAPK8IP1, MAPK8IP2, MAPK8IP3, MARCHF6, MARK2, MAZ, MBD5, MBD6, MBNL1, MCM6, MDGA1, MDGA2, MDN1, MED12L, MED13, MED13L, MED24, MEF2C, MEIS2, MEMO1, MEX3A, MINK1, MLEC, MLLT1, MOB4, MORC3, MTCH1, MTCL2, MTMR3, MTOR, MUC5B, MYB, MYBL2, MYCBP2, MYH10, MYH9, MYO18A, MYO5A, MYT1L, NAA15, NAA25, NACA, NACC1, NAV1, NAV2, NAV3, NBEA, NBEAL2, NCKAP1, NCKAP1L, NCOR1, NDEL1, NDST1, NEO1, NEUROD2, NF1, NFIA, NFIB, NFYA, NMT1, NOS1, NOTCH1, NOXA1, NR3C2, NR4A2, NRXN1, NSD1, NUP85, OGDH, OGT, OLFM1, ONECUT2, OPRD1, OSBP, P4HTM, PACS1, PAFAH1B2, PAK1, PAPOLA, PAPOLG, PAX1, PAX5, PAXIP1, PBX1, PCDH1, PCGF3, PCSK1N, PCSK2, PCSK5, PCYT1A, PDGFC, PDS5A, PDZD2, PDZRN3, PER2, PEX5L, PEX6, PHF12, PHF19, PHF2, PHF21A, PHF3, PHF8, PHIP, PHYHIP, PI4K2A, PICALM, PIK3CA, PIK3CD, PIK3R4, PIP5K1B, PIP5K1C, PITHD1, PITPNM2, PITX1, PKDCC, PLCH1, PLXNA1, PLXNC1, POGK, POGZ, POLD3, POLR1B, POLR2B, POT1, PPFIA2, PPIP5K2, PPP1R10, PPP1R13B, PPP2R5B, PPP2R5D, PPP3CA, PPP6R3, PPRC1, PRCC, PRDM1, PRDM2, PREX1, PRKAR1B, PRKCB, PRKCZ, PRKD2, PRPF38A, PRPF8, PRR14L, PRRC2A, PSD, PSMA3, PSMA7, PSMB5, PSMC2, PSMC3, PSMC4, PSMC5, PSMD11, PSMD12, PTCH1, PTEN, PTGDR2, PTGER4, PTK2, PTK7, PTPN11, PTPN4, PTPRA, PTPRD, PUF60, PUM1, PURA, R3HDM2, RAB11FIP4, RAB1A, RAB22A, RAB2A, RAB43, RABGAP1, RAE1, RAF1, RAI1, RALB, RALGAPB, RALGDS, RAN, RANBP2, RAPGEF2, RAPH1, RARA, RASA1, RASGRF1, RB1CC1, RBBP5, RBM14, RC3H1, RCCD1, RELCH, RELN, RERE, REXO1, RFX1, RFX3, RFXAP, RHOB, RHOBTB2, RHOC, RHOU, RIF1, RIMKLB, RIMS1, RING1, RLF, RNF111, RNF220, RNF38, ROCK1, RORA, RORB, RPL35, RPS6KA3, RPS6KA4, RPSA, RTN1, RUNX1T1, RYR3, SAMD4A, SART3, SATB2, SBK2, SBNO1, SBNO2, SCAF11, SCAND1, SCAPER, SCN1A, SCN2A, SCN8A, SCRIB, SEC24B, SEMA6B, SETD1B, SETD2, SETD5, SF1, SF3B1, SF3B4, SH2B1, SHANK1, SHANK3, SHC3, SHE, SIN3A, SIPA1L2, SKI, SLC15A3, SLC1A6, SLC23A2, SLC6A1, SLC9A3, SLIT1, SLMAP, SMAD4, SMAD5, SMAD7, SMARCA4, SMARCAD1, SMARCC2, SMARCD1, SMC3, SMC6, SMG7, SMURF1, SNAP25, SNAP91, SNRNP200, SNX9, SOCS7, SON, SOX11, SOX5, SOX8, SP2, SPAG9, SPAST, SPEG, SPRED1, SPRY2, SPSB1, SPTBN1, SPTBN2, SRC, SRCAP, SRCIN1, SRGAP1, SRP54, SRRM1, SRRM2, SRSF1, SRSF3, SRSF7, ST8SIA2, STAG2, STAT1, STAT5A, STAT6, STK38L, STT3B, STXBP1, SUFU, SUPT16H, SUPT5H, SUPT6H, SUZ12, SYDE2, SYMPK, SYNCRIP, SYNGAP1, SYT1, SYT2, TAF4, TANC2, TAOK1, TARBP1, TBCEL, TBL1XR1, TBR1, TCERG1, TCF20, TCF4, TCF7L2, TECPR2, TENT5A, TERF2, TERT, TESK1, TET3, TFAP2B, THAP11, THRB, THSD7A, TIAL1, TIGD5, TLE1, TLE3, TLE4, TLK2, TLN2, TMEM158, TNFAIP3, TNFRSF8, TNIK, TNPO3, TNRC6A, TNRC6B, TOP2B, TPCN1, TRAF2, TRAF7, TRERF1, TRHDE, TRIM24, TRIM27, TRIM39, TRIM8, TRIO, TRIP12, TRPC3, TRPV4, TRRAP, TSC1, TSC2, TSKS, TTN, TWF2, U2SURP, UBALD2, UBAP2L, UBE2H, UBE2K, UBE2Z, UBE3C, UBN2, UBR3, UBR4, UBR5, UBTF, ULK1, UNC79, UNC80, UNK, UPF1, UPF2, USF2, USO1, USP19, USP25, USP33, USP39, USP46, VCAN, VCP, VCPIP1, VPS37D, WAC, WAPL, WBP11, WDFY3, WDR24, WDR26, WDR33, WDR5, XKR3, XKR6, XPO1, XPO4, YBX3, YJU2, YLPM1, YTHDC1, YY1, ZAP70, ZBTB14, ZBTB21, ZBTB35, ZBTB7A, ZC3H14, ZC3H18, ZC3H7A, ZCCHC24, ZEB1, ZEB2, ZFC3H1, ZFHX3, ZFP36L2, ZFYVE9, ZIC2, ZMYM2, ZMYM4, ZMYND11, ZMYND8, ZNF148, ZNF292, ZNF319, ZNF367, ZNF407, ZNF423, ZNF462, ZNF638, ZNF710, ZNF771, ZNF821, ZNF865, ZRANB2, ZSWIM8
Column: NIHMS1793519-supplement-Supplementary_Tables.xlsx-ST5-gene
Caption: Collection (SSC) and exomes and SNP genotyping from the SPARK study19 (see Methods and **Supplementary Tables 1**)

Genes (88): ADGRB1, ARID1B, ARID4B, ATAD2B, ATXN2L, AUTS2, BRSK1, CANX, CCND2, CHD2, CORO1A, CRACDL, CSMD1, CSNK2A1, CTNND2, CYFIP1, DMD, DOCK1, DSCAM, EBF3, EHMT1, FAM171A1, FEZF2, FLI1, FOXP1, FRMD4A, GATAD2A, GCLM, GDA, GGNBP2, GSE1, GTF2H1, HIRA, ITPR1, KDM5D, KMT2C, LNPEP, MAPK8IP2, MARF1, MARK2, MAZ, MBD5, MECOM, MLXIP, MSH2, MTF2, NALF1, NCKAP1, NLGN3, NRXN1, OTUD7A, PCDH10, PHF21A, PIM3, PLEKHA5, PNISR, PPP6R3, PRDM1, PRMT8, PTPRD, RAB11FIP3, RC3H2, RORB, SAE1, SETD5, SIM1, SLC4A7, SLC71A1, SNRNP200, TAF1, TAF4, TAOK1, TAOK2, TBR1, TCF7L2, THSD7A, TLE3, TLN1, TNRC6B, TTC28, UBE2O, UBR3, UBXN7, WWP1, YWHAG, ZDHHC5, ZFHX3, ZNF462
Column: NIHMS1793519-supplement-Supplementary_Tables.xlsx-ST6-gene_minimum_loeuf
Caption: Collection (SSC) and exomes and SNP genotyping from the SPARK study19 (see Methods and **Supplementary Tables 1**)

Genes (410): ACACA, ADCY5, ADGRL3, AFF1, AFF3, AKAP11, AKAP13, AKAP4, AKAP6, ANK3, ANKRD50, ANKS1B, APC, ARFGEF2, ARHGEF7, ARID2, ARID3A, ASTN2, ATAD2, ATF2, ATF7, ATG16L1, ATP2A2, ATP2C1, ATP6V0D1, ATP6V1B2, ATXN1, ATXN7L1, BAZ2B, BBX, BCL11B, BEND3, BICDL1, BMP4, BMPR1B, BRSK2, C3, CACNA1C, CACNA1D, CACNA1G, CACNA1I, CACNA2D3, CACUL1, CAMK2G, CAMSAP2, CARD11, CCDC88A, CCNJ, CDC14B, CDC34, CDH8, CDK19, CECR2, CELF2, CELSR3, CENPI, CERT1, CHD1, CLASP2, CLIP2, CLPTM1, CNBP, COL5A2, COL6A1, COLEC12, CPSF7, CSDE1, CSMD1, CSMD3, CSNK1E, CSNK1G1, CTIF, CTLA4, CTNND2, CUX1, CXXC1, DCHS1, DCLK2, DCUN1D1, DDX4, DENND1A, DEPDC5, DGKD, DIAPH2, DIP2A, DIP2B, DIP2C, DLC1, DLG1, DLG2, DLGAP2, DMD, DNM1, DOCK1, DOCK4, DPP10, DSCAML1, DTNA, DUSP6, E2F5, EBF1, EDA, EEF1A2, EFNA5, EHMT1, EIF3A, EIF4E, EPB41L1, EPHA4, EPHA6, ERC2, ERG, FAM135B, FAM13B, FAM168A, FAM171A1, FAM50A, FBN1, FBN2, FLNC, FNIP1, FOXP2, FOXP4, FRMD4A, FRMD4B, FRS2, FYN, FZD4, G3BP2, GALNT13, GANAB, GATAD2B, GJC1, GLG1, GLI2, GLYR1, GNA12, GNAL, GNAQ, GNAZ, GNL1, GPHN, GRIA1, GRID1, GRID2, GRIN2A, GRK3, GRM7, GTF2I, HERC1, HNRNPH3, HNRNPK, HS6ST3, IGF1R, IGF2BP3, IGF2R, IKZF3, IL13RA1, IL1RAPL2, IL7, ILF3, INPP4B, IPMK, IQGAP1, IQSEC1, IQSEC2, IWS1, JAG2, JAK2, JAKMIP1, JMJD1C, KBTBD2, KCNH7, KCNK9, KCNQ2, KDM1A, KDM3B, KDM4B, KDM7A, KIAA0232, KIF11, KIF13A, KIF1A, KIF1B, KIF26B, KIF2A, KIF5C, KIRREL3, KLHDC3, KMT5A, KPNB1, KSR2, L1CAM, L3MBTL3, LAMA5, LARGE1, LARP1, LCOR, LEO1, LGI1, LRP12, LRP1B, LRP5, LRRC4C, LRRN1, LRRTM3, LTBP4, LTN1, LYST, MAGED2, MAGI1, MAPK1, MAPKAP1, MAU2, MBD5, MDGA1, MDN1, MEGF10, MEIS2, MIER2, MLXIP, MN1, MORF4L1, MPPED2, MPRIP, MTSS1, MYH11, MYO16, MYO18A, MYO9B, MYT1, NAA25, NALF1, NAV2, NCAPG2, NCOA3, NCOA6, NDFIP1, NELL2, NF2, NFASC, NFAT5, NMNAT2, NMT1, NNT, NOTCH2, NOTCH3, NPAS1, NRF1, NRG1, NRP1, NRXN1, NUFIP2, NUMA1, NUMBL, NUP153, NXF1, NXN, OSBPL11, OSBPL6, PACS1, PARD3, PAX5, PCDH10, PCGF3, PDE2A, PDE4D, PDLIM4, PEX26, PHF2, PHF21B, PLCB1, PLXNA1, PLXNC1, PPP1R13B, PPP2R5E, PRDM10, PREX1, PRKCB, PRPF40B, PSMD14, PSPC1, PTCH1, PTPA, PTPN11, PTPRA, PTPRD, PTPRK, PTPRT, PTPRU, RAB11FIP3, RAD23B, RAF1, RALGAPA1, RANBP10, RARB, RASGRF1, RBFOX1, RBFOX3, RBM20, RBM47, RBPMS, RBX1, RELL1, RFX2, RHEB, RIMS1, RIMS2, RIPOR2, RPS5, RPTOR, RUNX1T1, RUSC2, SACM1L, SAFB2, SALL1, SBF1, SCAF11, SCAF8, SCUBE1, SCUBE3, SDK2, SEC24B, SEMA4D, SEPTIN9, SETD1B, SF3B2, SF3B3, SHB, SHROOM3, SIK3, SLC13A4, SLC1A3, SLC24A3, SLC25A5, SLC32A1, SLC38A1, SLC44A1, SLC8A2, SLK, SMAD2, SMAD5, SMARCA4, SMC1B, SMU1, SMURF1, SNX13, SNX2, SOBP, SOX9, SPAG9, SPPL3, SPRTN, SQLE, SRPK2, SSH2, SSRP1, SVIL, SYNJ1, SYNRG, TAOK3, TCF4, TDRD5, TECPR2, TENM1, TERF2, THOC1, TIAM1, TKTL1, TLL1, TMEM131L, TMEM132B, TNFRSF8, TNRC18, TNRC6C, TNS3, TOX3, TOX4, TRIM2, TRIM41, TRPC4AP, TSC2, TSC22D2, TSHZ1, TSHZ2, TSHZ3, TTC28, UBR1, USP33, USP48, WDFY3, WDR1, XPO5, XYLT1, YTHDC2, YWHAE, ZBTB43, ZC3H11A, ZER1, ZFHX3, ZFPM2, ZKSCAN1, ZMIZ1, ZMYM2, ZNF318, ZNF462, ZNF469, ZNF516, ZNF592, ZNRF3
Column: NIHMS1793519-supplement-Supplementary_Tables.xlsx-ST9-gene
Caption: Collection (SSC) and exomes and SNP genotyping from the SPARK study19 (see Methods and **Supplementary Tables 1**)

Genes (120): AAGAB, ACVR1C, ALS2, ANO10, AP5Z1, ARHGAP27, ARL17A, ARL17B, ARSB, BBS5, BLK, BPTF, C17orf58, C8orf74, CASP8, CCDC148, CCDC43, CCDC71, CFAP45, CIMIP7, CISD2, CRHR1, CUEDC2, DBF4B, DCAF4L1, DDX25, DEFB130A, DEFB4A, DPYD, EFTUD2, EHBP1, ELP2, FAM167A, FBXL2, FHIP1A, FHOD3, FLACC1, FMNL1, FOXP1, FRRS1, FSCN2, GABBR1, GATA4, GFAP, GJC1, HADH, HDAC4, IRF2BPL, ITIH1, KANSL1, KIAA1143, KIF18B, KIRREL3, KMT2E, KPNA2, LIX1, LRFN5, LRRC37A, MAN1C1, MAP4, MAPT, MEIOC, METTL22, MFHAS1, MOCOS, MSRA, MTMR9, NBPF12, NDUFAF3, NEDD4L, NEIL2, NICN1, NLRP5, NOL12, NSF, NUSAP1, OR9Q1, PALMD, PDCD11, PINX1, PKHD1, PKP4, PLCD3, PLEKHM1, POU3F2, PPP1R12A, PPP1R1C, PRR23D1, PRSS55, PTPN7, RASGRP1, RP1L1, SERPINA1, SHC3, SLC35G5, SLC9B1, SMYD3, SOX7, SPCS1, SPPL2C, SRPK2, STH, STRADB, SYF2, TMEM45B, TNKS, TNPO3, TRAK2, TRIM27, TRIM31, TTC6, UBE2D3, UBR3, WDPCP, WFDC1, XKR6, XRN2, ZFAND1, ZNF106, ZNF705B
Column: NIHMS1793519-supplement-Supplementary_Tables.xlsx-ST20-GWAS_genes
Caption: Collection (SSC) and exomes and SNP genotyping from the SPARK study19 (see Methods and **Supplementary Tables 1**)

Genes (113): ADNP, AGRN, ANK2, ARID1B, ASB4, ASH1L, ASXL3, ATP12A, ATP2B2, AUTS2, BRSK2, C1QC, CACNA1I, CASKIN1, CHD2, CHD8, CLCA2, CLEC3A, CMPK2, CSAD, CSDE1, CTCF, CTNNB1, CUL3, CYFIP2, DOT1L, DYNC1H1, DYRK1A, EGFR, EP300, FBXO11, FOXP1, FSIP2, GIGYF1, GOLGA4, GRIK2, GRIN2B, HNRNPD, HNRNPUL2, HPS6, IFT88, IRF2BPL, KCNMA1, KDM5B, KHSRP, LIPI, LRRIQ1, MAP7D3, MBD5, MBD6, MBNL1, MED13, MED13L, MEF2C, MFRP, MIB1, MINK1, MORN4, MYCBP2, MYT1L, NCKAP1, NEO1, NF1, NUDT17, OR6C6, PCDHGA8, PCGF3, PDLIM5, PHF2, PHF21A, PHF3, PIEZO2, PLEKHG6, PLEKHO1, PNN, POGZ, POLRMT, PPP2R5D, PSMD12, PTEN, RAPH1, RIF1, RNF217, RORB, SALL3, SCN2A, SCNN1D, SH2B1, SHANK3, SHC2, SIPA1L2, SLC22A14, SLX4, SMARCC2, SPTBN1, STXBP1, SYNCRIP, SYNGAP1, TAF4, TANC2, TAOK1, TBCEL, TBL1XR1, TBR1, TCF3, TCF7L2, TNRC6B, TSC1, UIMC1, UNC80, WAC, WDFY3, ZMYND11
Column: NIHMS1793519-supplement-Supplementary_Tables.xlsx-ST20-TADA_genes
Caption: Collection (SSC) and exomes and SNP genotyping from the SPARK study19 (see Methods and **Supplementary Tables 1**)

Genes (1208): A2ML1, ABCB1, ABHD2, ABHD3, ABHD6, ACAA1, ACAT2, ACR, ACSL1, ACTBL2, ACTG2, ACTR1A, ACTR3B, ACTR5, ADAM12, ADAM29, ADAM7, ADAMTS8, ADAT2, ADK, ADPGK, AFAP1L2, AGBL3, AIF1, AIM2, AIMP2, AK3, AKR1B1, AKR1C4, ALDOB, ALG11, ALG14, AMN, ANK2, ANKIB1, ANKRD10, ANKRD34A, ANKRD40, ANKRD42, ANKS1A, ANKUB1, ANO7, ANP32E, ANTKMT, ANXA7, APBB1, APBB1IP, APBB2, APCDD1, APOBEC3G, APOM, APPL1, AQR, ARHGEF9, ARID3C, ARL13A, ARL5C, ARL8A, ARMCX2, ARMCX4, ARMS2, ARNT2, ARSK, ART1, ART4, ARV1, ARVCF, ASAH2, ASB1, ASB8, ASF1B, ATAD1, ATL2, ATP1B2, ATP2B2, B3GALT6, B3GNT9, B4GALT3, BAIAP3, BANF1, BAZ2B, BCCIP, BCL2L12, BCL7B, BFAR, BHLHE23, BHLHE40, BICC1, BIRC2, BLID, BMP10, BNC1, BPHL, BPIFB1, BPIFB6, BRAF, BRCA2, BRD4, BSPRY, BTBD19, BTBD3, BTG4, BZW2, C11orf68, C11orf87, C14orf39, C17orf100, C17orf75, C18orf21, C1QA, C1orf105, C1orf141, C1orf56, C22orf15, C2CD4C, C2orf76, C3orf22, C4A, C4B, C6, C8A, C9orf72, CA13, CACNA1C, CACNA2D4, CACNG5, CACYBP, CADM4, CALHM2, CALM1, CALML6, CALR, CALY, CANX, CAP1, CAP2, CAPN12, CAPN13, CAPNS2, CASD1, CASP5, CASP9, CAV2, CBFB, CBY1, CC2D2B, CCDC125, CCDC17, CCDC3, CCDC6, CCDC74A, CCL14, CCL27, CCNT1, CCR3, CCT3, CCT7, CD22, CD33, CD38, CD40LG, CD46, CD53, CD55, CDC25A, CDCA4, CDH20, CDK5RAP1, CEACAM1, CELF1, CEP152, CEP170, CEP57L1, CEP72, CEP89, CEPT1, CFL1, CGB7, CGREF1, CGRRF1, CHCHD5, CHD8, CHD9, CHRDL1, CHRM5, CHRNA7, CHST14, CIAO1, CIB4, CIRBP, CIT, CLCA2, CLDN25, CLVS1, CLXN, CMC1, CMTM3, CMYA5, CNGA2, CNIH4, CNKSR1, CNKSR3, CNN2, CNOT12, CNOT4, CNPY1, COG1, COG4, COG8, COL18A1, COL4A1, COL5A1, COL8A2, COQ2, COQ4, CORO6, COXFA4L2, CPA5, CPAP, CPEB4, CPT1C, CREBZF, CREG1, CRISPLD2, CRTC1, CRX, CRYAA, CRYGA, CRYZL1, CSAG2, CSN2, CSN3, CSRP1, CST8, CTAG1B, CTCFL, CTDSPL2, CTF1, CTNNAL1, CTSD, CTXN3, CUL4A, CUTC, CXCL10, CXCR1, CYLD, CYP11A1, CYP2C19, CYP2E1, CYP8B1, DARS2, DBP, DCAF12L2, DCDC1, DDA1, DDB2, DDIT3, DDX49, DDX52, DEFB107A, DEFB113, DEFB116, DEFB121, DEFB123, DEFB134, DEGS1, DENND1A, DERL1, DHRS7B, DHTKD1, DHX58, DKK1, DKK4, DLGAP2, DLST, DLX6, DMRTA2, DNAH1, DNAH11, DNAI3, DNAJC5B, DOCK4, DOCK7, DOCK9, DPAGT1, DPM2, DPP7, DPP8, DPT, DPY19L2, DRC9, DSN1, DYDC1, DYRK4, DZIP1, EBI3, ECH1, EDA, EDEM3, EDN1, EDNRB, EFCAB3, EGFL7, EIF3A, EIF4EBP3, EIF4G1, EIF6, ELAC1, ELN, ELOVL2, EMB, EMILIN1, EMILIN2, ENTPD6, ENTREP1, EOLA2, EPB41L5, EPHA3, EPN2, EPO, ERLIN1, ETF1, ETHE1, ETV4, ETV5, EXD3, EXOC3, EXOC3L2, EXOSC1, EXOSC5, F11R, F13B, F8A3, FAF2, FAM124A, FAM133A, FAM161A, FAM174C, FAM180A, FAM20A, FAM3B, FAM3C, FAM53B, FAM86B2, FANCE, FANCM, FARSB, FATE1, FBLN1, FBLN5, FBXO28, FBXO48, FECH, FER1L6, FERMT3, FHIT, FIBP, FICD, FKBP1A, FKBP1C, FKBP5, FLAD1, FMO2, FOSL1, FOXN4, FPGS, FRMPD3, FRS2, FSD1, FSTL1, GAA, GABBR2, GAGE12G, GAK, GALE, GALNT12, GALNT3, GAPDHS, GARIN1B, GAS2, GATA2, GATC, GBP5, GCC2, GCHFR, GCNT2, GCNT4, GDF5, GDF9, GFOD1, GFRA1, GGCX, GHRH, GIMAP8, GKN2, GLB1L, GLIPR1L2, GLIPR2, GLIS1, GLIS3, GLRX2, GLS2, GMCL1, GMDS, GMPS, GNB2, GNPAT, GOLGA6L9, GOLGA8B, GOSR1, GP6, GPR174, GPR180, GPR19, GPR26, GPR63, GPS2, GPSM1, GRTP1, GSC2, GTF3C6, GTPBP1, GUCY2D, GYPB, GZMM, H1-7, H2AB1, H2AC1, H2AJ, H2BC14, H2BC15, H3C13, H6PD, HADH, HARS1, HIGD1B, HLA-DOA, HLA-DOB, HLA-DQA2, HLA-E, HNRNPA0, HOMER3, HOXA7, HOXA9, HOXB2, HOXD3, HPGDS, HPSE, HSD3B2, HTR1E, HYOU1, IAPP, ICAM1, IFI35, IFIH1, IFIT5, IFNA6, IFT25, IFT56, IGDCC4, IGF2, IGSF6, IKBKG, IKZF1, IL10RB, IL17RE, IL20RB, IL26, IL31, IL32, IL6, IL9, IPCEF1, IRX2, IRX3, IRX5, ISL2, ISLR2, ITGA9, ITGAE, ITGAV, ITM2C, IZUMO2, JAK1, JARID2, KANK1, KAT2A, KAZN, KBTBD7, KCMF1, KCNA3, KCND1, KCNE2, KCNH4, KCNJ15, KCNK6, KCNK7, KDSR, KIAA0232, KIF11, KIF2C, KLHL10, KLHL23, KLHL27, KLK13, KNCN, KPNA6, KRT33A, KRT34, KRT35, KRTAP10-1, KRTAP10-9, KRTAP11-1, KRTAP13-2, KRTAP21-1, KRTAP3-3, KRTAP5-9, KRTCAP2, LAMP2, LARP4B, LCN1, LDHA, LDHAL6B, LDLRAD3, LGALS7, LGI4, LHX5, LILRA4, LILRA6, LIN52, LIPK, LMF1, LMTK3, LNP1, LONRF2, LPA, LPAR3, LPAR5, LPCAT3, LPIN1, LRIT1, LRRC17, LRRC23, LRRC26, LRRC9, LRRK2, LRRTM4, LRTOMT, LSG1, LSM1, LSM11, LSM6, LUC7L3, LXN, LYPD6B, LYZL1, LZTFL1, MACIR, MACROD1, MADCAM1, MAF1, MAFF, MAGEB10, MAGED1, MAGI2, MAL, MAMDC4, MAN1B1, MAN2B1, MAP3K1, MAPK10, MAPK15, MARS2, MATN4, MAU2, MBLAC2, MCCC2, MCEE, MCOLN3, MCTS1, MED1, MED26, MED6, MEGF11, MEGF9, MEIG1, MEN1, METAP2, METTL23, METTL5, MGAT1, MGAT3, MIA, MICAL1, MIS18BP1, MKRN1, MLLT1, MMP17, MMP23B, MMP7, MN1, MOB4, MORC2, MORC4, MPP2, MPPED2, MPZL2, MRAP, MRO, MRPL24, MRPL50, MRPS34, MRPS35, MSL2, MSTN, MT-ND4, MT1E, MTCH2, MTM1, MTMR12, MTRF1L, MTRR, MTX2, MUC15, MUC21, MXD1, MYBPHL, MYH13, MYL3, MYO19, MYO1H, MYO9A, MYO9B, MYSM1, NAA35, NANOS2, NANP, NAT14, NAT2, NBPF3, NCAN, NCF2, NCOA6, NCOR1, NCR1, NDEL1, NDST2, NDST3, NDUFB1, NDUFV3, NEBL, NEFL, NEIL1, NEK4, NEK9, NELL1, NEURL4, NFAM1, NFASC, NFE2, NFIA, NFKBIZ, NGEF, NIBAN1, NLGN4X, NLRC3, NME7, NMU, NOX3, NPFF, NR4A3, NR6A1, NRBP2, NRM, NRXN1, NSMCE2, NTNG1, NUDT1, NUDT11, NUDT13, NUP155, NVL, OBP2B, OCA2, OCEL1, OLFML3, OLIG1, OOEP, OPN1SW, OR10R2, OR13C3, OR13C9, OR14A16, OR14A2, OR2AJ1, OR2AK2, OR2B2, OR2B6, OR2G2, OR4C11, OR4C13, OR4C15, OR4D9, OR4K13, OR52A1, OR52E4, OR52W1, OR5H1, OR5K3, OR5M9, OR6B3, OR8D2, OR8D4, OR8K5, OSMR, OTUD3, P4HA2, PADI6, PALM, PALMD, PARM1, PARP16, PARVB, PCDHGA12, PCIF1, PCNP, PCP2, PCSK5, PDCL, PDE8B, PDIA5, PDLIM5, PDPR, PDXK, PDZD4, PDZK1IP1, PDZRN4, PEA15, PER3, PF4, PFDN4, PGA5, PGAM4, PGAP3, PGLYRP1, PGP, PHEX, PHF12, PHF23, PICALM, PID1, PIF1, PIGF, PIGM, PIGO, PITPNM2, PITRM1, PITX1, PITX3, PIWIL3, PKN1, PLAU, PLCD1, PLCD4, PLEKHG6, PLEKHG7, PLEKHM2, PLGLB1, PLGLB2, PLS1, PLSCR1, PLXNC1, PMEPA1, PML, PNKP, PNLIPRP3, PNMA2, PNMT, POLL, POLR2H, POLR2J, POLR3G, POM121C, PORCN, POU2AF2, POU6F2, PPBP, PPDPF, PPFIA4, PPFIBP2, PPP1R12C, PPP1R14D, PPP1R17, PPP1R37, PPP2R3B, PPP2R5A, PPP2R5E, PPTC7, PRAM1, PRDM5, PRDX3, PREX1, PRKACB, PRKAR2B, PRMT1, PRPF18, PRRC2B, PRSS16, PSG9, PSKH2, PSMA7, PSMB10, PSMD6, PTBP1, PTCD2, PTCD3, PTH1R, PTH2R, PTP4A3, PTPMT1, PTPN11, PTPN23, PTPN3, PTPRA, PWP1, PXDN, PXT1, QNG1, RAB11A, RAB39B, RAD54L2, RAE1, RAI2, RAPGEF4, RASGEF1B, RASSF4, RBM11, RBM12, RBMY1J, RBP7, RCC1, RCVRN, RDH14, REEP2, REEP4, REL, RELB, RELN, REN, RFPL4B, RGMB, RGS14, RGS22, RHCE, RHOA, RHOBTB2, RHOU, RIF1, RILPL1, RIN3, RIPK2, RLN3, RMND5B, RNASE3, RNF103, RNF144A, RNF169, RNF31, RNF44, ROBO4, ROPN1L, RPF1, RPL13A, RPN1, RPP14, RPS15, RPS15A, RPS3A, RPUSD1, RPUSD3, RRP1, RRP15, RSPO1, RSPO4, RTTN, RUNDC1, RWDD3, S100A1, S100A11, S100P, SARM1, SAV1, SBF1, SBK1, SCAF8, SCARB2, SCEL, SCFD1, SCGB1D1, SCGB1D2, SCNN1D, SCRN3, SDCBP2, SDK2, SDR16C5, SEC14L2, SEC16A, SEC22C, SEC24D, SEC31A, SELP, SEMA4G, SEMA6C, SENP1, SERBP1, SERPINA1, SERPINA10, SERPINA3, SERPINB9, SFTPB, SFXN3, SFXN5, SGCZ, SGPP1, SH2D6, SH3BP1, SHISA6, SI, SIAE, SIK2, SIK3, SIL1, SIRPB1, SIRT2, SIRT5, SLBP, SLC12A6, SLC13A3, SLC15A5, SLC16A12, SLC16A2, SLC17A4, SLC18A2, SLC19A1, SLC1A5, SLC22A13, SLC25A27, SLC25A34, SLC27A4, SLC2A7, SLC30A4, SLC30A5, SLC38A4, SLC39A5, SLC41A2, SLC50A1, SLC5A10, SLC5A7, SLC67A2, SLC6A12, SLC8A3, SLC9B2, SLCO6A1, SLN, SLU7, SMAD3, SMC6, SMPD1, SNAI3, SNAP29, SNAPC1, SNCB, SNRPD2, SNTA1, SNX15, SNX19, SNX2, SNX6, SOX4, SPAG17, SPATA12, SPATA13, SPATA3, SPATA31G1, SPINK2, SPRED1, SPSB3, SRGAP2, SRSF5, SRSF9, SSBP1, SSX2B, ST6GAL1, ST6GALNAC6, ST8SIA4, ST8SIA6, STARD8, STATH, STC1, STEAP4, STEEP1, STIM2, STK32A, STK35, STMN4, STOX1, STX2, SULT1B1, SULT2A1, SUPV3L1, SVEP1, SWAP70, SYN2, SYNPO, SYT3, TAAR6, TADA3, TAF1L, TAS2R30, TAX1BP1, TBC1D1, TBC1D21, TBC1D8, TBC1D9B, TBCC, TBCCD1, TCEAL2, TCF3, TECRL, TEKT2, TEX22, TFF1, TGFB2, THAP4, THNSL2, THRAP3, TIGIT, TIMP4, TK1, TK2, TLK1, TLN2, TMEM114, TMEM120A, TMEM138, TMEM175, TMEM176B, TMEM187, TMEM200C, TMEM215, TMEM219, TMEM221, TMEM233, TMEM278, TMEM67, TMEM89, TMEM8B, TMEM97, TMTC4, TMUB1, TNFRSF19, TNNC2, TNRC6C, TOB2, TOMM5, TOR2A, TP63, TPM1, TPPP3, TRA2A, TRA2B, TRAF3, TRERF1, TRHR, TRIAP1, TRIB3, TRIM17, TRIM34, TRIM37, TRIM58, TRIM60, TRIM68, TRIM7, TRIML2, TRIT1, TRMT2B, TRNP1, TSPAN14, TTC16, TTC21B, TTC9C, TUBGCP6, TULP2, TXN, TXNRD1, TYK2, UACA, UBA6, UBA7, UBB, UBE2E2, UBE2V1, UBL4A, UBR4, UBTFL1, UBXN7, UCK1, UCN, UFC1, ULK3, UNC45B, USP1, USP11, USP14, USP17L8, USP30, USP32, USP39, UTS2, UVRAG, VPS13C, VPS25, VPS33B, VPS35, VPS39, VPS41, VPS54, VPS72, VSIG1, VWC2, WASF1, WBP1, WDR26, WDR27, WDR3, WDR62, WDR82, WEE2, WNT2, WNT9B, XPO6, XRCC2, XTBD1, YAF2, YPEL5, YTHDF1, YY1, YY2, ZAN, ZBED5, ZBTB37, ZBTB7B, ZC3H6, ZCCHC9, ZDHHC13, ZDHHC22, ZFAND2A, ZFHX2, ZFP28, ZFP64, ZFYVE19, ZFYVE9, ZMAT2, ZMIZ2, ZNF155, ZNF16, ZNF174, ZNF184, ZNF189, ZNF20, ZNF207, ZNF229, ZNF236, ZNF26, ZNF280A, ZNF281, ZNF285, ZNF286A, ZNF318, ZNF33B, ZNF343, ZNF358, ZNF416, ZNF429, ZNF438, ZNF440, ZNF449, ZNF474, ZNF483, ZNF491, ZNF496, ZNF518A, ZNF555, ZNF556, ZNF613, ZNF639, ZNF641, ZNF665, ZNF687, ZNF689, ZNF770, ZNF771, ZNF782, ZNF792, ZNF830, ZNF883, ZYG11B, ZZEF1
Column: NIHMS1793519-supplement-Supplementary_Tables.xlsx-ST20-Random_Genes
Caption: Collection (SSC) and exomes and SNP genotyping from the SPARK study19 (see Methods and **Supplementary Tables 1**)

Paper: PMC9474668
